Gene lists read by software from the paper's tables and supplementary files (Rummagene). Names were converted to human gene symbols, whatever the organism studied; row order is not kept.

Genes (7): CSF1, EGFR, ESR1, FBLN5, HSPG2, ITGB3, MMP16
Column: v1.xml-Table_4-Gene_1

Genes (8): CSF1, EGFR, ESR1, FBLN5, HSPG2, MMP16, ROBO1, SP1
Column: v1.xml-Table_4-Gene_2

Genes (11): CSF1, E2F1, EGFR, ESR1, FBLN5, HSPG2, ITGB3, MMP16, ROBO1, SP1, STAT1
Column: v1.xml-Table_5-Gene

Paper: PMC5485921
